Paper: PMC11358490
Gene lists read by software from the paper's tables and supplementary files (Rummagene). Names were converted to human gene symbols, whatever the organism studied; row order is not kept.

Column: 41598_2024_70595_MOESM2_ESM.xlsx-Sheet_1-Protein_Symbol
Genes (1580): A1BG, AAK1, AARS1, ABCF1, ABCF3, ABI1, ABL2, ABT1, ACAT2, ACP3, ACRBP, ACSL6, ACTA1, ACTB, ACTL7B, ACTL8, ACTR2, ACVR1, ACVR1C, ACVR2A, ADAM2, ADAM29, ADCK1, ADD1, ADSL, AFF4, AFP, AGR2, AHSG, AICDA, AIF1, AIFM1, AIFM2, AIFM3, AIM2, AK1, AK2, AK3, AK4, AK7, AK9, AKAP3, AKAP4, AKT1, AKT2, AKT3, ALDOA, ALOX15, ALOX15B, ALPK1, ALX1, AMD1, AMOTL2, AMT, ANKRD13A, ANKRD45, ANXA1, ANXA11, ANXA2, AP2M1, APCS, APEX1, API5, APOBEC3G, APP, APPL1, AR, ARAF, AREG, ARHGDIA, ARHGDIB, ARHGDIG, ARIH2, ARL1, ARMC3, ARNT, ARRB1, ARX, ASB1, ASCL1, ASPSCR1, ATF1, ATF2, ATF3, ATF4, ATF5, ATG12, ATG7, ATIC, ATP5F1B, ATXN3, AURKA, AURKB, AXIN1, BACH1, BAD, BAG3, BAG4, BANK1, BASP1, BATF, BCKDK, BCL10, BCL2A1, BCL2L14, BCR, BDNF, BID, BIRC2, BIRC3, BIRC5, BIRC7, BLK, BLZF1, BMP7, BMPR1A, BMPR1B, BMPR2, BMX, BOLA3, BOP1, BPI, BPIFA1, BRAF, BRD2, BRD3, BRD8, BRDT, BRSK1, BRSK2, BTF3, BTG1, BTG3, BTRC, BUB1, BUB1B, BUD31, C1D, C1orf174, C1orf216, C4BPA, C6, CA1, CA4, CA9, CAB39L, CABYR, CAGE1, CALM2, CALM3, CALML4, CALR, CALR3, CALU, CAMK1, CAMK1G, CAMK2A, CAMK2B, CAMK2D, CAMK2G, CAMK4, CAMKK1, CAMKK2, CAMKV, CAPG, CARD8, CARD9, CARHSP1, CASP1, CASP10, CASP3, CASP4, CASP6, CASP7, CASP9, CASS4, CBFA2T3, CBFB, CBLC, CBLL2, CBX5, CCDC110, CCDC183, CCDC33, CCM2, CCN6, CCNA1, CCNA2, CCNB1, CCNB1IP1, CCND1, CCND2, CCNH, CCNI, CCR5, CCT3, CCT5, CD276, CD5L, CD96, CDC20, CDC25A, CDC25C, CDC42, CDH19, CDK1, CDK10, CDK11B, CDK14, CDK16, CDK17, CDK18, CDK19, CDK2, CDK20, CDK3, CDK4, CDK5, CDK5R1, CDK7, CDK8, CDK9, CDKN1A, CDKN2A, CDKN2B, CDKN2C, CDKN2D, CDO1, CEACAM1, CEACAM7, CEACAM8, CEBPG, CEP43, CEP55, CERS2, CERT1, CFAP410, CFL1, CHEK1, CHEK2, CHI3L1, CHIC2, CHMP3, CHN1, CHST4, CIDEB, CIDEC, CIMAP1A, CISH, CITED1, CKB, CKM, CKMT2, CKS1B, CLK1, CLK2, CLK3, CMC4, CMPK1, CNN1, CNOT2, CNOT8, CNOT9, CNRIP1, COMMD3, COPB2, COPG2, COPS6, COQ8A, COQ8B, COTL1, COX6B2, COX6C, CPA4, CPM, CPXCR1, CRADD, CREB1, CREB5, CRISP2, CROT, CRX, CRYAB, CSAG1, CSAG2, CSK, CSNK1D, CSNK1G1, CSNK1G2, CSNK2A1, CSNK2A2, CSRNP1, CST4, CSTB, CT45A1, CT47A1, CT55, CT83, CTAG1A, CTAG2, CTAGE1, CTBP2, CTCFL, CTNNA2, CTNNB1, CTNNBL1, CTSD, CTSE, CTTN, CUL4A, CUL5, CWC27, CXCR2, CXCR4, CXCR6, CXXC1, CYCS, CYLD, CYP1B1, DAPK1, DAPK2, DBNL, DCAF12, DCBLD2, DCDC2, DCLK1, DCLK2, DCT, DDB1, DDB2, DDIT3, DDR1, DDX43, DDX5, DDX53, DDX55, DEDD, DEK, DFFA, DGKA, DGUOK, DKK1, DKKL1, DLX1, DLX3, DLX4, DMAP1, DMPK, DMRTB1, DMRTC2, DNAJA1, DNAJA2, DNAJB1, DNM1L, DNM2, DNMT3L, DNTT, DPF2, DPPA2, DR1, DRD2, DSTYK, DTYMK, DUSP10, DUSP11, DUSP12, DUSP14, DUSP18, DUSP4, DUSP6, DVL2, DXO, DYNC1LI2, DYRK2, DYRK3, DYRK4, E2F6, EAPP, ECI2, EEF1A1, EEF1A2, EEF1D, EEF1G, EEF2K, EFHD2, EFS, EGR2, EHF, EHMT2, EIF4A2, EIF4A3, EIF4E, EIF4EBP1, ELF1, ELF2, ELF4, ELF5, ELK1, ELK3, ELL3, ELMOD1, ELMOD3, ELOA, ELOVL4, ENO1, ENO2, ENTR1, EPAS1, EPCAM, EPHA10, EPHA2, EPHB4, EPPIN, EPS15, ERBB2, ERCC2, ERCC3, ERCC5, ERG, ESR2, ESRRG, ETNK2, ETS2, ETV4, ETV6, ETV7, EWSR1, EXOSC10, EXOSC4, EXOSC8, EXT1, EXT2, EZH2, EZR, FADD, FAF1, FAIM, FAM133A, FAM50B, FANCC, FAP, FAS, FASTK, FASTKD1, FATE1, FBXO9, FEN1, FES, FGF1, FGF13, FGFR1, FGFR2, FH, FIP1L1, FKBP1B, FKBP3, FKBP5, FLCN, FLI1, FLT1, FMNL2, FMR1NB, FN3K, FOLH1, FOS, FOSL1, FOSL2, FOXA3, FOXI1, FOXN2, FOXR2, FOXS1, FRK, FSCN1, FTH1, FTHL17, FTSJ3, FUS, FYN, FZD1, G6PD, GADD45G, GAGE1, GALK1, GAPDH, GAS2, GAS7, GATA1, GATA3, GATAD2A, GATD3, GCLC, GDF15, GEM, GET3, GFAP, GGPS1, GIPC1, GK, GK2, GLRX3, GLS2, GMEB1, GMEB2, GMPS, GNA15, GNAI2, GNAI3, GNAO1, GNAZ, GNB1, GNB3, GNG11, GNG2, GNG3, GNG4, GNGT2, GOT1, GP2, GPA33, GPAT2, GPATCH2, GPC3, GPHN, GPX1, GRAP2, GRB10, GRB2, GRB7, GRK2, GRK3, GRK5, GRK6, GRM3, GSK3B, GSTT1, GTF2A2, GTF2B, GTF2E2, GTF2F1, GTF2F2, GTF2H1, GTF2H2C, GTPBP1, GUK1, H1-2, H4C1, HAGH, HAGHL, HAND1, HBG1, HCFC2, HCLS1, HDAC1, HDAC3, HDAC4, HES6, HEXIM1, HEYL, HIF1A, HIF3A, HINFP, HIPK1, HIPK4, HK2, HLX, HMG20B, HMGB2, HMGN5, HNF1B, HNRNPA2B1, HNRNPUL1, HOMER2, HOOK1, HOPX, HORMAD1, HOXA1, HOXA9, HOXB13, HOXB6, HOXB7, HOXC10, HOXC8, HPCAL1, HPRT1, HRAS, HRH1, HRH2, HSBP1, HSF1, HSFY1, HSP90AA1, HSP90AB1, HSPA1A, HSPA5, HSPB8, HSPB9, HSPD1, HSPE1, HTATIP2, HTR1D, HTR2B, HUS1, ID1, ID2, IDI1, IDO1, IFI16, IFI35, IFIT1, IFIT5, IFITM1, IFT38, IFT54, IGF2, IGF2BP1, IGF2BP3, IGSF11, IHO1, IKBKB, IKBKE, IKZF1, IKZF3, IL13RA1, IL13RA2, IL18, IL1A, IL1B, IL1RN, IL21R, IL24, IL36RN, IL37, ILF2, ILK, ILRUN, IMP3, IMPA1, IMPDH1, INA, ING4, INHBA, INPP1, INPP5B, IP6K1, IP6K2, IPMK, IRAK1, IRAK4, IRF4, IRF5, ISG20, IST1, ITGB6, ITGBL1, ITK, ITPK1, ITPKB, JADE1, JAK3, JUNB, JUP, KAT2A, KAT7, KATNB1, KCMF1, KCNIP3, KIF9, KIT, KLF10, KLF12, KLF4, KLF6, KLF7, KLHL12, KLK3, KRAS, KRT14, KRT15, KRT19, KRT4, KRT8, KXD1, L3MBTL2, LAD1, LAMTOR3, LASP1, LATS1, LCK, LCP1, LDB1, LDB2, LDHA, LDHB, LDHC, LEF1, LEMD1, LGALS1, LGALS7, LGMN, LHFPL6, LIMK2, LIMS1, LIN28A, LIPI, LMNA, LMO2, LNX1, LRRFIP2, LSM1, LTA4H, LTV1, LUZP4, LY6K, LY86, LY96, LYL1, LYN, LYPD6B, LZTR1, MACROH2A1, MAEL, MAFG, MAGEA10, MAGEA4, MAGEB1, MAGEB2, MAGEB3, MAGEB4, MAGEB5, MAGEB6, MAGEC1, MAGEC2, MAGEC3, MAK, MAL, MALL, MAP1S, MAP2K1, MAP2K3, MAP2K5, MAP2K6, MAP2K7, MAP3K13, MAP3K14, MAP3K2, MAP3K20, MAP3K6, MAP3K7, MAP4, MAP4K3, MAP4K5, MAPK1, MAPK10, MAPK11, MAPK12, MAPK13, MAPK14, MAPK3, MAPK6, MAPK7, MAPK9, MAPKAPK3, MAPKAPK5, MARK2, MARK3, MARK4, MAST1, MASTL, MATK, MATN3, MAX, MAZ, MCM5, MCMBP, MDM2, ME2, MECP2, MED16, MED17, MED21, MED22, MED24, MED30, MED4, MEF2A, MEF2C, MEIS2, MEIS3, MEOX2, METTL3, MIA2, MIF, MITF, MKNK1, MKNK2, MLANA, MLF1, MLH1, MLKL, MLLT11, MLLT3, MLLT6, MLPH, MLX, MMP11, MMP14, MMP2, MMP24, MNAT1, MNDA, MOB3A, MOK, MORC1, MPP1, MPP3, MPZL2, MRPL45, MRPL55, MRPS26, MRPS30, MRTO4, MSC, MSH2, MSLN, MSN, MTERF1, MTMR2, MTO1, MUSK, MUTYH, MX1, MX2, MYBL2, MYC, MYCBP, MYCBPAP, MYCL, MYCN, MYD88, MYF6, MYNN, MYOG, MYOZ2, NAB1, NAE1, NAGK, NAP1L1, NAP1L3, NAP1L4, NCK1, NCOA4, NCOA5, NDE1, NDRG1, NDRG2, NDUFAB1, NDUFV3, NEDD9, NEK11, NEK3, NEK7, NELFE, NEUROD1, NEUROD4, NF2, NFATC4, NFE2, NFE2L2, NFIA, NFIB, NFIL3, NFKBIA, NFX1, NFYA, NFYB, NHLH1, NICN1, NIM1K, NKX2-5, NLK, NLRP2, NLRP4, NME4, NME5, NME6, NME7, NME8, NMRAL1, NOL4, NPM1, NPY5R, NR0B2, NR1D2, NR1H2, NR1I2, NR2C1, NR2C2, NR2E1, NR2E3, NR3C1, NR4A1, NR4A2, NR6A1, NRAS, NRBF2, NRBP2, NRF1, NRIP1, NRIP3, NSF, NTPCR, NUAK2, NUBP2, NUCB1, NUDT2, NUF2, NUP50, NXF2, NXF2B, OAS2, ODC1, ODF1, ODF2, ODF4, OGG1, OIP5, OLIG3, OSBPL9, OTOA, OVOL1, OXSR1, P3H4, P4HB, PABPC1, PACSIN3, PAGE1, PAGE2B, PAGE5, PAK2, PAK4, PAK5, PAK6, PALS1, PANK3, PAPSS2, PASD1, PATZ1, PAX3, PAX5, PAX8, PBX1, PBX3, PC, PCBD1, PCBP2, PCGF2, PCK2, PCLAF, PDCD2L, PDCD5, PDCD6, PDCL3, PDE4A, PDGFB, PDGFRA, PDGFRB, PDGFRL, PDIK1L, PDK1, PDK2, PDK3, PDK4, PDPK1, PDXK, PEBP1, PELO, PFKFB3, PFKFB4, PFKP, PFN2, PHB2, PHF1, PHF11, PHF5A, PHF7, PHIP, PHKG1, PHKG2, PHLDA1, PHLDA2, PHTF1, PIAS2, PIDD1, PIK3C3, PIK3R1, PIM1, PIM2, PIN1, PIP, PIP4K2C, PIP5K1B, PIR, PITRM1, PITX2, PIWIL2, PKDCC, PKLR, PKM, PKMYT1, PKNOX1, PLAC1, PLAGL2, PLD2, PLEKHA5, PLK1, PLK2, PLK4, PMEL, PMF1, PMVK, PNPT1, POLR1H, POLR2I, POMK, POTEE, POTEH, POU2AF1, POU5F1, PPARD, PPARG, PPIC, PPID, PPM1A, PPP1CB, PPP1R14A, PPP1R2C, PPP2CB, PPP2R1A, PPP2R1B, PPP2R2B, PPP2R2C, PPP2R5A, PPP2R5C, PPP3CA, PPP3CC, PPP3R1, PPP4C, PPP4R1, PQBP1, PRAME, PRC1, PRCC, PRDM4, PRDX1, PRDX6, PRELID1, PRKAA1, PRKAA2, PRKACA, PRKACB, PRKACG, PRKAG3, PRKAR1A, PRKCB, PRKCH, PRKCI, PRKCZ, PRKD2, PRKD3, PRKRA, PRKX, PRL, PRM1, PRM2, PRPF4, PRPS2, PRSS50, PRSS54, PSCA, PSG1, PSG11, PSIP1, PSMA6, PSMB10, PSMB3, PSMB8, PSMB9, PSMD4, PSMD9, PSME1, PSME2, PSME3, PTEN, PTGDR, PTGER3, PTK6, PTP4A1, PTP4A2, PTP4A3, PTPA, PTPN1, PTPN11, PTPN2, PTPN20, PTPN22, PTPN4, PTPN6, PTRH1, PTTG1IP, PXK, PXN, PYCR1, PYGB, PYGO2, RAB38, RABEP1, RABL6, RAC1, RAC2, RAD21, RAD23A, RAD23B, RAD51, RAD51B, RAD51D, RAF1, RAG1, RALBP1, RAN, RAP1GDS1, RAPGEF4, RARA, RARB, RB1, RBKS, RBM28, RBM46, RBM6, RBM7, RBMS1, RBPJ, RCAN1, RCC2, REG3A, RERG, RET, REXO4, RFK, RFX3, RGS5, RHOA, RHOB, RHOH, RHOT2, RHOXF2, RIDA, RING1, RIOK2, RIOK3, RIPK1, RIPK2, RIPK3, RNASEL, RNF38, RNF40, RNF6, RNF7, RNGTT, RO60, ROPN1, RORC, RPA2, RPL10, RPL10A, RPL11, RPL13A, RPL15, RPL17, RPL18, RPL18A, RPL22, RPL27A, RPL30, RPL31, RPL32, RPL34, RPL37A, RPL5, RPL7A, RPLP1, RPS15A, RPS2, RPS27A, RPS6KA1, RPS6KA2, RPS6KA3, RPS6KA4, RPS6KA5, RPS6KA6, RPS6KB1, RPS6KB2, RPS6KL1, RPS7, RRAGC, RRAS, RRAS2, RTF2, RUFY1, RUNX1T1, RUVBL1, RXRB, S100A6, S100A7, S100A8, S100A9, S100P, SAGE1, SART3, SAV1, SBDS, SCAND1, SCEL, SCFD1, SCGB1D2, SCMH1, SCP2, SCYL3, SDCCAG8, SDHB, SDHC, SEC14L2, SECISBP2, SEMG1, SEPTIN4, SEPTIN5, SEPTIN6, SEPTIN9, SERPINB5, SERPINE2, SERPINF2, SET, SFN, SGK1, SGK2, SGK3, SGO1, SGSM3, SH2B1, SH2D1A, SH3BGRL3, SH3GL1, SH3GLB1, SHPK, SIAH1, SIK2, SIVA1, SIX1, SKAP1, SLA, SLA2, SLC25A6, SLCO6A1, SMAD2, SMAD4, SMAD5, SMAD9, SMARCD1, SMN2, SNCA, SNX6, SOCS2, SOCS3, SOCS5, SOCS6, SOD1, SOD2, SORD, SOX10, SOX15, SOX2, SP1, SP110, SP2, SPA17, SPACA3, SPAG4, SPAG9, SPANXN1, SPANXN2, SPANXN4, SPARC, SPARCL1, SPART, SPATA19, SPATA25, SPDEF, SPEG, SPIB, SPIC, SPMAP2, SPO11, SQSTM1, SRM, SRP19, SRPK1, SRPK2, SRPX2, SRSF5, SS18L1, SSB, SSBP4, SSNA1, SSX1, SSX2, SSX3, SSX4, SSX4B, SSX5, SSX7, STAM, STAM2, STAP1, STARD7, STAT1, STAT3, STAT4, STAT5A, STAU1, STIP1, STK10, STK11, STK16, STK17B, STK24, STK25, STK26, STK3, STK32A, STK32B, STK32C, STK33, STK38, STK38L, STK4, STKLD1, STMN1, STRADA, STRADB, STUB1, STYX, STYXL1, SUB1, SUCLA2, SUFU, SUMO2, SUPT20H, SUPT4H1, SYCE1, SYCP1, SYK, TACC1, TACSTD2, TADA2A, TADA3, TAF5L, TAF6L, TAF7L, TAF9, TAGLN, TAOK3, TARDBP, TBC1D2, TBC1D5, TBCB, TBK1, TBL1X, TBPL1, TBX5, TBX6, TCEA2, TCEAL1, TCF12, TCF21, TCF4, TCL1A, TDP2, TDRD1, TDRD3, TDRKH, TEAD2, TEAD3, TEK, TENT5D, TERT, TEX101, TEX14, TFAP4, TFCP2, TFCP2L1, TFDP1, TFDP2, TFDP3, TFE3, TFEB, TFEC, TFG, TFPT, TFRC, TGFBR2, TGIF1, TGIF2, THRA, THRB, THUMPD1, TIMP3, TIRAP, TK1, TKT, TLK1, TLK2, TLX2, TMEFF1, TMEFF2, TMEM108, TNFAIP6, TNFAIP8, TNFRSF11B, TNIP1, TNK2, TOLLIP, TOM1, TP53, TP53RK, TP63, TP73, TPBG, TPI1, TPM1, TPM3, TPM4, TPTE, TRAF1, TRAF2, TRAF4, TRAF5, TRAF6, TRAIP, TRIB2, TRIB3, TRIM32, TRIM37, TRIP11, TRMT10C, TSC22D1, TSC22D4, TSG101, TSGA10, TSPY1, TSPY2, TSPY3, TSSK1B, TSSK2, TSSK3, TSSK6, TTBK2, TTF2, TTK, TUBA4A, TUBB, TUBGCP3, TULP2, TWF1, TWF2, TWIST2, TXN2, TXNRD1, TYMS, TYRO3, TYRP1, UBA1, UBA3, UBE2I, UBE2Q1, UBE2V1, UBP1, UCHL3, UCKL1, UHMK1, ULK2, ULK4, UQCRC1, USF1, USF2, USH1C, USP10, UTP14A, UXT, VAV1, VAX2, VCL, VDR, VEGFB, VEGFD, VGLL1, VHL, VIM, VPS45, VPS4A, VPS54, VPS72, VRK3, WAS, WDR45B, WDR46, WT1, WWOX, WWTR1, XAGE1A, XAGE2, XBP1, XIAP, XYLB, YARS1, YEATS4, YTHDF2, YWHAE, YWHAG, ZAP70, ZBTB16, ZBTB25, ZBTB32, ZBTB7B, ZC4H2, ZFP36L1, ZHX2, ZKSCAN1, ZKSCAN3, ZKSCAN4, ZKSCAN5, ZMAT2, ZMAT3, ZMYM2, ZMYND11, ZMYND8, ZNF136, ZNF165, ZNF169, ZNF174, ZNF19, ZNF202, ZNF207, ZNF256, ZNF274, ZNF276, ZNF277, ZNF282, ZNF3, ZNF331, ZNF346, ZNF35, ZNF354A, ZNF37A, ZNF384, ZNF394, ZNF398, ZNF41, ZNF444, ZNF449, ZNF496, ZNF593, ZNF70, ZNHIT3, ZSCAN12, ZSCAN16, ZSCAN18, ZSCAN21, ZSCAN26, ZSCAN31, ZSCAN9

Column: 41598_2024_70595_MOESM4_ESM.pdf-2-Unnamed_1
Genes (57): ACAT2, ALDOA, BCL10, CNN1, CRADD, CRISP2, CRYAB, EEF1D, FADD, FOXI1, GFAP, GGPS1, GSTT1, HDAC1, HDAC3, HOOK1, HRAS, IFI35, ILF2, IMPDH1, KRT15, KRT19, KRT8, KXD1, LY86, MEF2C, MIF, NCOA5, NDE1, NR2E3, PCBD1, PHF11, PKNOX1, PRC1, PRDX1, PRKAR1A, PSME3, PYCR1, RPLP1, RUFY1, RUNX1T1, SGSM3, SPANXN2, SSNA1, TBC1D2, TBCB, TEX101, TFG, TK1, TPI1, TPM1, TSPY3, VEGFB, VIM, XAGE1A, YWHAG, ZBTB25

Column: 41598_2024_70595_MOESM4_ESM.pdf-3-Unnamed_1
Genes (6): HAGHL, LIMS1, NEUROD1, PFKFB3, TFPT, TSGA10
